Gene lists read by software from the paper's tables and supplementary files (Rummagene). Names were converted to human gene symbols, whatever the organism studied; row order is not kept.

Genes (11): FBP2, UBD, IRS2, NR1H3, PFKFB3, PPARGC1A, PCK2, SLC2A2, FGF21, RPL32, PNPLA2
Column: NIHMS2066448-supplement-1.docx-2-Primer

Paper: PMC12061046
